Gene lists read by software from the paper's tables and supplementary files (Rummagene). Names were converted to human gene symbols, whatever the organism studied; row order is not kept.

Genes (215): ACE2, ADA, ADAMTS13, ADM, AGRP, ALCAM, AMBP, ANGPT1, ANPEP, ARTN, AXIN1, AXL, AZU1, BOC, CA5A, CASP3, CCL11, CCL13, CCL15, CCL16, CCL17, CCL19, CCL2, CCL20, CCL23, CCL24, CCL25, CCL28, CCL3, CCL4, CCL7, CCL8, CD163, CD244, CD274, CD4, CD40, CD40LG, CD5, CD6, CD84, CD8A, CD93, CDCP1, CDH5, CEACAM8, CHI3L1, CHIT1, CNTN1, COL1A1, CPA1, CPB1, CSF1, CST5, CSTB, CTRC, CTSD, CTSL, CTSZ, CX3CL1, CXCL1, CXCL10, CXCL11, CXCL16, CXCL5, CXCL6, CXCL8, CXCL9, DCN, DECR1, DLK1, DNER, EGFR, EPHB4, FABP2, FABP4, FAS, FGF19, GDF15, GDNF, GLO1, GP6, GRN, HAO1, HAVCR1, HGF, HMOX1, HSPG2, ICAM2, IDUA, IFNG, IGFBP1, IGFBP7, IKBKG, IL10, IL10RA, IL10RB, IL12B, IL13, IL16, IL17A, IL17C, IL17D, IL17RA, IL18, IL1R1, IL1R2, IL1RN, IL2, IL20RA, IL27, IL2RB, IL33, IL36R, IL4, IL4R, IL5, IL6, IL6R, IL7, ITGB1BP2, ITGB2, KITLG, KLK6, LEP, LIF, LIFR, LPL, LTA, LTBR, MARCO, MB, MEPE, MERTK, MMP10, MMP12, MMP2, MMP3, MMP7, MMP9, MPO, NGF, NPPB, NRTN, NTF3, OSM, PAPPA, PARP1, PCSK9, PDCD1LG2, PECAM1, PGF, PGLYRP1, PI3, PLAUR, PON3, PRELP, PRSS27, PRSS8, PRTN3, PTX3, RARRES2, REN, RETN, S100A12, SCGB3A2, SELE, SELP, SELPLG, SERPINA12, SFTPD, SIRT2, SLAMF1, SLAMF7, SOD2, SORT1, SPON1, SPON2, SPP1, SRC, STAMBP, STK4, SULT1A1, TEK, TF, TFF3, TFPI, TGFA, TGM2, THBS2, THPO, TIMP4, TNF, TNFRSF10A, TNFRSF10B, TNFRSF10C, TNFRSF11A, TNFRSF11B, TNFRSF13B, TNFRSF14, TNFRSF1A, TNFRSF1B, TNFRSF9, TNFSF10, TNFSF11, TNFSF12, TNFSF13B, TNFSF14, TREML2, TRRAP, TSLP, VEGFA, VEGFD, VSIG2, XCL1
Column: 10020_2023_609_MOESM2_ESM.xlsx-Proteomics-name; 10020_2023_609_MOESM2_ESM.xlsx-Proteomics_Pathway_annotations-name; 10020_2023_609_MOESM5_ESM.xlsx-AKI_-_Bact-Seps-name; 10020_2023_609_MOESM5_ESM.xlsx-AKI_-_Co19-name; 10020_2023_609_MOESM5_ESM.xlsx-Platelet_-_Bact-Seps-name; and 5 more
Caption: molecules, we used Metabolon’s ‘sub-pathway’ groups and signaling pathways from KEGG (Kanehisa et al. **2**)  Additional file 2: Table S2. Molecules differently abundant between COVID-19 ARDS and Bacterial sepsis-induced ARDS

Genes (41): AGRP, ALCAM, AXL, CASP3, CCL15, CCL19, CCL23, CCL7, CD244, CD40, CPA1, CX3CL1, CXCL1, CXCL16, CXCL5, CXCL6, CXCL8, CXCL9, GP6, HMOX1, HSPG2, IL10, IL12B, IL16, IL2RB, LEP, LIFR, NPPB, PCSK9, PECAM1, PGF, PLAUR, SPP1, TEK, TF, TNFRSF10A, TNFRSF11B, TNFSF11, TNFSF13B, TNFSF14, VEGFD
Column: 10020_2023_609_MOESM3_ESM.xlsx-Proteomics-name
Caption: Metabolon and proteins were annotated with KEGG pathways (Kanehisa et al. 2012) (Additional file **3**)  Additional file 3: Table S3. Pathways associated with molecules differently abundant between COVID-19 ARDS and Bacterial sepsis-induced ARDS

Paper: PMC9879238
